Source: Rummagene, which extracts columns of genes from supplementary tables. Genes are given as human symbols even where the study used another organism, and not in the table's order.

Genes (5): APC, ATM, BRCA1, CHEK2, TP53
Column: 41525_2021_Article_224.nxml--Gene
Caption: underwent further investigation of secondary tissues and an assessment for CH and leukemia (Table **2**)  Summary of genetic findings, allele fractions, and clinical diagnoses in patients with incidental findings identified through NGS-MGP testing on peripheral blood leukocyte (PBL)-derived DNATP53TP53: c.380 C > T, p.(Ser127Phe) 6.2%p.(Glu271*)ATMCHEK2c.5503 C > TBRCA1APC

Paper: PMC8289933
